Paper: PMC6499942
Source: Rummagene, which extracts columns of genes from supplementary tables. Genes are given as human symbols even where the study used another organism, and not in the table's order.

Column: 12881_2019_808_MOESM1_ESM.docx-0-Gene_name
Caption: An initial discovery cohort of three cancer cluster pedigrees (Fig. **1**)  BMC Med Gen Submission - Jones 2019_Novel sarcoma risk genes in cancer cluster families_Supp Material. (DOCX 37 kb)
Genes (117): ABRAXAS1, APC, ARID1A, ATM, ATR, AXIN1, AXIN2, BARD1, BLM, BRCA1, BRCA2, BRIP1, BUB1B, CD99, CDH1, CDKN2A, CHEK1, CHEK2, DDB2, DICER1, DKC1, DNA2, ELF3, ELF5, ERCC2, ERCC3, ERCC4, ERCC5, ERF, ERG, ETS1, ETS2, ETV2, ETV4, ETV6, EWSR1, EXT1, EXT2, FANCA, FANCB, FANCC, FANCD2, FANCE, FANCF, FANCG, FANCI, FANCL, FANCM, FH, FLI1, HNF4A, IDH1, IDH2, KIF1B, KIT, LIG1, LIG4, MDM2, MEN1, MET, MLH1, MLH3, MRE11, MSH2, MSH3, MSH6, MUTYH, NBN, NCBP3, NEIL2, NF1, NF2, PALB2, PMS1, PMS2, POLH, PPARG, PRKAR1A, PTCH1, PTEN, PTPN11, RAD50, RAD51C, RAD51D, RB1, RECQL4, RET, RMI1, RMI2, RPA1, RPA3, RPS19, SDHA, SDHB, SDHC, SDHD, SMARCA4, SMARCB1, SPDEF, SPI1, SQSTM1, STK11, TAF15, TGFBR2, TNFRSF11A, TOP1, TOP3A, TP53, TP53BP1, TSC1, TSC2, VHL, WRN, WT1, XPA, XPC, XRCC2

Column: 12881_2019_808_MOESM1_ESM.docx-1-Gene
Caption: An initial discovery cohort of three cancer cluster pedigrees (Fig. **1**)  BMC Med Gen Submission - Jones 2019_Novel sarcoma risk genes in cancer cluster families_Supp Material. (DOCX 37 kb)
Genes (129): ACCS, ACP2, ACRV1, ACYP1, AIMP2, ALX4, ANKRD49, ARHGAP39, ARHGDIG, ARHGEF1, ATP13A2, ATP1B2, ATP5F1D, BRK1, C11orf97, C22orf15, CAMKK1, CAT, CBARP, CCDC127, CDC42BPG, CFAP126, CHCHD10, COX6B1, CPM, DCTN5, DERL3, DHFR, DHX8, DLAT, DMRTC2, EIF2AK1, EIF2B2, EPCAM, EPM2AIP1, EVI2A, FAM20A, FAM234A, FBXO11, FDFT1, FLII, FNDC8, FRY, GAS2L1, GATA4, GPT, GSK3A, GTPBP2, HAUS5, HEATR9, HELQ, HNRNPK, HSCB, IL13, INTS2, IRAK2, ITGAE, KLC3, LPAR6, LRRC14, LRRC14B, LRRFIP2, LYPD4, MAD2L1BP, MAP3K2, MAP4K2, MIDN, MIEF2, MIS18BP1, MMP11, MPZ, MRNIP, MRPL28, MRPS18C, MYBPC3, NDUFAB1, NHERF2, NKAPD1, NPAT, NR1H3, ORMDL1, OSGIN2, PACSIN1, PADI2, PDIA2, PGAP6, PGD, PIGO, PIGV, PIH1D2, PKD1, PLA2G4C, POLG, PPP1R16A, R3HDML, RBM42, RCBTB2, RGS11, RHBDD3, RNPEP, RPL10A, RUFY2, SHMT1, SLC2A11, SLC33A2, SMCR8, SMYD4, SPACA9, SRP19, STOML2, STT3A, TANGO6, TEAD3, TESK2, TMEM43, TOE1, UPK1A, VAT1, VCP, VPS9D1, VRK2, WRAP53, XPO5, XRN1, ZAR1L, ZC2HC1C, ZNF276, ZNF526, ZNF710
